Gene lists read by software from the paper's tables and supplementary files (Rummagene). Names were converted to human gene symbols, whatever the organism studied; row order is not kept.

Genes (6): ENPP1, KLF7, ALDH1A1, SLC34A2, ESM1, TIMP1
Column: etm-27-05-12523.nxml-Table_I-Markers

Paper: PMC11019661
